Paper: PMC4300088
Source: Rummagene, which extracts columns of genes from supplementary tables. Genes are given as human symbols even where the study used another organism, and not in the table's order.

Column: pone.0113209.s001.xls-All_Data-Gene_Symbol
Caption: Whole genome analysis identified 1689 genes with significantly altered expression after injury (**S1 Table**)  Spreadsheet of 1689 genes identified with significantly altered expression after injury derived from Qlucore whole genome microarray analysis.(XLS)  Click here for additional data file
Genes (689): SCARA3, METAP2, NOS1, PODXL, ADAM29, CRELD2, KAT5, PTPRC, TMSB10, CHD1L, GLT8D1, FAT1, CBL, GDF10, YES1, IL36R, SCGB2A2, OSM, PAIP2B, NUFIP1, CHRM1, HAUS6, B9D2, CLCNKA, DISC1, ADGRV1, LOXL2, USP14, BAD, MYPOP, SLITRK1, ATXN10, CDKN1B, COMMD8, PRM2, GPX8, KIR3DL1, PPM1N, BEX5, NAXD, LTC4S, CDH26, CD180, KLF12, PURG, CDH13, ARHGAP17, ZP3, GRM4, ADPGK, CXCL13, ST6GAL2, VSIG2, IGFN1, NAAA, CDHR4, PLK2, APIP, B3GNT2, UGT2B7, IL1B, NTNG1, SHC1, PNPO, GREM2, MUC19, PALLD, CFHR1, CAMTA1, TIMP2, C1QTNF3, DROSHA, AFDN, REM1, PDE3B, IGLL5, HIPK2, HAPLN3, BAGE4, FAR1, CDC42EP3, PSKH1, PIGP, LONRF2, TSPAN33, STK10, PPT1, CARD9, MYEF2, ST6GALNAC6, CAPZB, ITGB1, JPT1, PTMA, SERPINA3, POLM, EPB41, GAS1, AVEN, STXBP2, MPPE1, WDR5B, SYTL2, FGF22, TBC1D3B, PRPF40A, PLEKHA2, PRG4, CDS2, CADM3, PTTG1IP, CAPN10, STX1B, JCHAIN, GAS2L2, FAHD2A, POFUT1, NR1H4, HIGD1A, LRRN3, PRMT6, VTI1A, SPP1, IYD, TNFRSF10C, HTN3, WARS1, OR2H1, FMR1, PGAM4, CREB3L4, NAMPT, GTF3C6, CXCL14, PSMD3, BCAS2, DCD, RAF1, KLK9, FDPS, PACRGL, PKHD1L1, ARVCF, PNPT1, DCUN1D2, CDKAL1, PCDHGB1, PAK1IP1, PLP1, ANAPC11, MMAB, MAGEE1, DNAH5, GPR151, PRR15L, EPAS1, NBPF10, UGT1A6, CDSN, IGF2, HTRA1, HHLA1, HHIPL1, HDAC1, SRGAP2C, H2AX, SH3BGRL2, RPL21, APLP1, NT5C2, P3H4, APOL1, FXYD3, ENTPD3, PCDHB9, L1CAM, SCARB2, SMARCA5, MKI67, CMTM3, LIPF, SENP8, CCL3, GEMIN2, HMOX1, KPNB1, MCTS1, FCER1A, PTBP3, CGN, HAAO, TPD52, S100A7, PPOX, NOXA1, EGFR, COLEC10, NDUFB11, ENTPD4, CASK, ARHGEF3, ADAMTSL5, SERPINB1, SHBG, IGFBP4, ZWINT, HTR3D, MAPK8, TAC3, ARHGAP19, PLPPR4, BTBD16, FFAR2, CCN5, CCNB1, REPIN1, EFHD1, SREBF1, TERT, ADAT1, TTC3, ZNF841, NCK2, CTNNA3, PLN, NBEAL2, NETO1, HLA-DQA2, OCA2, BBS10, TMPRSS7, CNR1, LAPTM4B, ZNF709, CPLX2, DDX5, LY6K, NCDN, RPN1, OSBP2, CAPN2, EGR1, PLAU, COL1A2, DENND3, CHD3, GPAM, CALU, PSMG4, BID, MKLN1, NLRP1, PRR18, SNF8, SCGB2B2, SOSTDC1, MATK, GRIK2, ADAM10, CDHR5, TALDO1, FUT4, CXCR4, WASF1, PRR5, LARP1B, SIDT2, CFTR, MMP9, AHCYL2, BCL2A1, SPATA31A1, ADCY5, WDR33, FUCA1, NCOR2, PLEKHG1, E2F1, RGS5, RELN, RAPGEF5, PPP1CC, TKFC, PTX3, MUC6, ITGB2, SKAP1, LPAR3, LDHB, FARP1, QPRT, VARS1, DRC11, SCGB3A2, ADCY1, TNXB, TCEAL4, HRNR, LEAP2, CRP, DHTKD1, PPFIBP1, SYN2, HDAC11, MYO1F, FBLN1, PKHD1, LMAN1, PIP4K2A, IP6K3, ITGB1BP1, MANSC4, NID1, NUFIP2, CPA3, DESI2, RFC2, COPZ2, WDR55, LAG3, CD36, SSTR3, CLIP4, PLAA, LMOD1, GUCA2A, DDIT4, UBQLN3, C1S, TRAF3, CYTL1, CES5A, TSPAN14, SPATA17, IFI44L, MASP1, CLRN2, LY6G5B, CSRP1, OSBPL5, CHAC1, CD163L1, PPP1R17, KHK, PANX1, TAL2, CABP1, TSPAN13, ADRA2C, AGFG1, MYF6, GYG1, LOX, IKZF3, BCL2L13, MAP2K3, ALOX5AP, USP47, PDLIM2, CUL9, NANS, NDST1, PGM5, PCDHGB2, PPP2R5B, PCDH11X, F10, PYCR3, PROK2, ANXA8L1, MPEG1, TUBB4B, NAALADL2, DCBLD2, DNAH14, SLC5A6, WIPF1, PACS2, LAT2, PTGER3, HSD17B12, CXADR, CT47A11, B3GLCT, MBNL3, BRD1, CDYL, CPXM1, GDF1, PCDHB12, XYLT1, PNMA6A, CSMD1, SET, CLDN17, JADE1, VWA1, PRR13, HLA-DPB1, LRIG3, RAB2B, NCR2, IDO1, GJB2, SREK1IP1, SFTPA2, SNTG2, RSAD1, DNAH6, GRIP2, RHPN2, ARHGAP45, USHBP1, HLA-A, MYL3, CDK1, PLOD3, HIF1A, CLEC10A, EFCAB5, PCDH20, KRT33A, HBE1, KLC2, PITPNA, AREG, CHL1, CRTC2, SERTAD1, IL26, FSCN3, MIDN, PRSS55, CEACAM6, SERINC2, TAAR1, CBFA2T2, NTF3, BBS5, HSD11B2, ROPN1, COLGALT1, MALL, ABHD12B, PABPC5, NEBL, ITGAV, JAK1, RTL6, SERPINA12, AZGP1, WNT16, SETD1B, NRG2, EPN2, AGTR2, SERPINH1, RGP1, SMR3A, BIRC5, CA13, LHFPL3, SPRYD7, BMX, NPB, PDGFC, CLSTN2, CD99L2, CLDN24, SVOPL, TFB2M, TPPP, CAMK1, SFXN5, NDUFA10, WDFY4, CLEC1A, CD72, SLAMF6, R3HDM2, SLMAP, CD163, ARL4A, NMI, TXNDC11, CRLF1, TRO, MMP1, MAN2B1, ARHGEF15, HLA-DRB5, PXYLP1, MBIP, GADD45A, IFITM10, PLEKHA6, MS4A6A, NPR3, PLCH1, CCL21, CDKN1C, NDUFS2, WAC, XPO4, KDM4C, NCAPG2, PNPLA7, LRRIQ4, DEPDC5, FGR, VHL, HM13, FPR3, CNTNAP3, ARHGEF37, SRCIN1, HTRA2, PLD4, F3, SPART, CLDN10, FABP7, CRISPLD1, HELZ2, STUB1, ETV3L, ACSS3, STMN3, CAVIN1, PKP4, OBP2A, KLRK1, KIFAP3, NAB1, PDGFRA, HLA-DRB1, COQ2, CD151, WDR38, GATA5, CHIC1, UBE2A, MIA3, TROAP, ORM2, LIPA, OPN1SW, BTK, IGFLR1, CRISPLD2, FIGNL2, TUBAL3, STRC, USP46, LRP4, BSND, TFAP2A, CCL2, SPAM1, LCN2, PLIN3, NME9, CDH11, KRTAP5-11, EML5, NOX1, COL5A1, LUM, LILRB2, SPEG, IL6, LYN, PSD3, HS2ST1, LGI1, MEGF11, CYTIP, RUNDC3A, SNED1, BLTP3B, CD177, CHEK2, LILRA5, RGMB, IGF1, LEKR1, ADGRL3, GSDMC, PAFAH2, ICAM1, WDR90, HTR2C, CLASRP, UTRN, PPP1R1C, CLDN5, PTPN22, DEFA3, PROKR1, PQBP1, SPRR2F, NLRP7, INHBA, KLHL14, STAU2, MMRN1, GAPDH, ANGPT2, HPS1, RIC8B, EPCAM, FBXL7, CNST, PTPN11, CNTNAP3B, ARHGAP5, PPA1, IGLL1, COL15A1, ZRANB3, CALHM1, CISD3, TPM3, RCN3, NEU1, ARHGEF16, ENDOU, SPAG4, CTHRC1, MARK4, CASP2, IQSEC2, UBAP2L, PEX12, LRRFIP1, ESRP1, LAMB3, LYG2, DOT1L, MYCBP2, ACTN1, HYAL1, SORBS1, PIGO, OR52K1, SLC6A6, HILPDA, NEK8, ADGRE3, TMEM101, CLDN3, UBA52, MT-ND2, TP53I3, SGCD, ADAMTS20, CRABP1, ADM, FIZ1, MCF2L, FAM90A1, PEAR1, LRRC15, PCP2, TXNL1, COL16A1, EGFL6, FLNA, FSIP2, TXK, ADAT3, LSP1, DSCAML1, NFKBIA, CLTC, TLE3, PCDHGC3, LRRC17, KIF1A, HCAR2, C3orf49, UTP11, ANGPTL7, LMNB2, BPTF, MMP25, KLHDC7A, PLCB1, RBP3

Column: pone.0113209.s001.xls-Control-Gene_Symbol
Genes (339): BAD, PACRGL, SMR3A, ADAM29, S100A7, EGFL6, EML5, DEFA3, NLRP7, NR1H4, LMOD1, FFAR2, COMMD8, CXCR4, ADGRL3, ARHGAP17, REM1, LYN, CD36, KRT33A, MMP9, CLRN2, NAAA, SRGAP2C, KLF12, XYLT1, TNXB, ARHGEF15, HAPLN3, FBLN1, UTP11, FUT4, KDM4C, SPATA31A1, LAT2, HHIPL1, NTNG1, HCAR2, DISC1, TXK, LDHB, UTRN, CTHRC1, SPP1, HTRA1, HS2ST1, NANS, DSCAML1, NPB, MYCBP2, IGFN1, ST6GALNAC6, RTL6, HYAL1, BID, CTNNA3, CAPZB, C1QTNF3, ESRP1, CEACAM6, PTX3, FUCA1, MANSC4, EGFR, MYPOP, PCDHGB2, PIP4K2A, B9D2, NOS1, LEKR1, COQ2, PIGO, SLITRK1, SPAG4, PCDHGB1, CHIC1, PGAM4, KRTAP5-11, NRG2, MYF6, BLTP3B, MYO1F, SPEG, PANX1, RAPGEF5, LOXL2, SLMAP, SCGB2B2, LUM, AHCYL2, CDHR5, CES5A, MEGF11, CUL9, CYTL1, LRRIQ4, COL16A1, KLC2, FGR, PPP1R1C, PNPT1, COLEC10, IFITM10, F3, RCN3, ADRA2C, PLAU, LCN2, PPP1R17, HAUS6, CAMTA1, GJB2, HAAO, RHPN2, OBP2A, GAPDH, PCDHB9, CLDN17, PLD4, CDK1, SYN2, ADM, ORM2, PLK2, PKHD1, FPR3, HM13, BAGE4, LY6K, IP6K3, DOT1L, BTK, DESI2, PTBP3, ROPN1, CADM3, NOXA1, PLIN3, SYTL2, IFI44L, ARHGEF37, BMX, HLA-A, XPO4, LMAN1, KLHDC7A, ACSS3, ITGAV, MMP1, ADAMTSL5, CD177, NLRP1, TAAR1, FAM90A1, PDLIM2, SCARB2, CFHR1, MAN2B1, EPCAM, GTF3C6, TPPP, CNST, ADAT1, MKI67, ADAT3, CFTR, BRD1, ICAM1, TALDO1, PCDH11X, WNT16, LSP1, PCP2, BIRC5, DENND3, PEX12, CDKN1B, PQBP1, HDAC11, GLT8D1, LIPA, TXNDC11, ANGPTL7, CALU, IL1B, CMTM3, CD151, SPART, USP46, PNPO, PCDH20, GPX8, PRR5, SSTR3, ADAMTS20, SNTG2, NUFIP1, PTPN11, PNPLA7, AGTR2, EGR1, LPAR3, DNAH5, NBPF10, CAMK1, CRELD2, LY6G5B, SGCD, HHLA1, PRR15L, NTF3, HPS1, HTR3D, CLSTN2, IGFBP4, L1CAM, PSKH1, CRISPLD2, TROAP, PPP1CC, NETO1, IL6, LONRF2, MATK, SET, BCAS2, H2AX, NEK8, IQSEC2, CLEC1A, RIC8B, PLAA, MPPE1, HIF1A, ENTPD4, ATXN10, WDR38, JPT1, CHRM1, DCBLD2, MIDN, IGFLR1, CASP2, PCDHB12, MASP1, TLE3, TFB2M, TSPAN13, P3H4, UGT2B7, EFHD1, RUNDC3A, PTGER3, LARP1B, ANGPT2, SERPINH1, MUC19, IGF2, HLA-DPB1, SORBS1, DHTKD1, ITGB1, IL26, SERINC2, TXNL1, ITGB2, FIZ1, CHAC1, FGF22, HELZ2, CCNB1, CLDN10, SCGB3A2, WDFY4, NCOR2, PPOX, CPXM1, KIFAP3, GDF1, GRIK2, PLPPR4, UBA52, DCD, WIPF1, NOX1, SREK1IP1, PLOD3, GEMIN2, CGN, LRRFIP1, CCN5, OPN1SW, PLEKHA6, APLP1, UGT1A6, EPN2, MCF2L, CNTNAP3, VARS1, PPFIBP1, ARHGAP5, CDSN, CDH11, OR2H1, USP47, CNTNAP3B, CD99L2, CD72, PSD3, PXYLP1, PTTG1IP, F10, STMN3, PAFAH2, RELN, ARHGEF16, CABP1, HSD17B12, ACTN1, STXBP2, CLCNKA, TMSB10, DNAH14, KIR3DL1, AFDN, NUFIP2, AGFG1, TP53I3, DRC11, TUBB4B, SCGB2A2, TRAF3, PPM1N, SLC5A6, INHBA, HIPK2, ST6GAL2, BTBD16, PROKR1

Column: pone.0113209.s001.xls-Integra-Gene_Symbol
Genes (378): ARHGAP45, IDO1, COQ2, PPP1R17, PCP2, COL16A1, MYO1F, CDH26, CYTL1, MMP1, TALDO1, QPRT, PAK1IP1, WDFY4, PCDH11X, CUL9, STMN3, INHBA, PGAM4, JPT1, DOT1L, PPT1, PRSS55, ARL4A, DDIT4, KLK9, HS2ST1, IYD, PCDHGB1, AVEN, DCD, WARS1, CES5A, POFUT1, VARS1, SVOPL, MALL, PSMG4, BBS5, CPLX2, R3HDM2, NAB1, MYF6, LRP4, MYPOP, COPZ2, UBAP2L, RAB2B, CD72, BBS10, OPN1SW, NBEAL2, SFXN5, PLAA, NRG2, HYAL1, LRRFIP1, MMAB, CHD1L, ADAMTS20, PODXL, FMR1, JCHAIN, KIF1A, TFAP2A, GLT8D1, ADGRE3, KLF12, PRR5, PRM2, PCDHB12, FBXL7, CMTM3, FAT1, ARHGEF3, RPL21, HMOX1, MAP2K3, GAS1, COL15A1, ANGPT2, CDHR4, NFKBIA, METAP2, TNFRSF10C, CDYL, CDH13, VHL, PDGFRA, FAR1, CRISPLD2, ITGB1, LDHB, NOX1, LYG2, HRNR, GSDMC, MIA3, ADAM29, ORM2, CISD3, IP6K3, ANAPC11, CAPZB, LAMB3, RSAD1, ENTPD4, TMSB10, NDUFA10, WNT16, RPN1, CLSTN2, PCDHGC3, CD180, CALU, HLA-DRB1, FBLN1, SMARCA5, SERPINA3, CLEC1A, LEAP2, SLC6A6, DDX5, STK10, FAHD2A, CDKAL1, DNAH5, OCA2, TPPP, PRR13, FCER1A, LRRC17, CNR1, B3GNT2, TIMP2, SNED1, ADAT3, MATK, L1CAM, LRRN3, CT47A11, REM1, SERPINB1, P3H4, PTPRC, KLHDC7A, FSCN3, APLP1, PPP1CC, COL1A2, F10, MYEF2, ARHGAP17, TKFC, KRT33A, CHD3, PKHD1L1, DNAH6, ADAT1, NID1, NTF3, NEBL, MMRN1, CPXM1, SPP1, CLDN5, PDE3B, PLN, ITGB2, STUB1, CADM3, CBFA2T2, CXADR, SREK1IP1, PTMA, CAPN2, CTNNA3, CCN5, C1S, GPAM, SCGB2B2, SKAP1, DENND3, GDF1, MPPE1, NOXA1, PALLD, LOX, SPATA31A1, HCAR2, AGFG1, GADD45A, JAK1, CCL21, GDF10, NPR3, CAVIN1, APOL1, PIGP, USHBP1, CARD9, MAGEE1, ADPGK, CLDN24, MPEG1, FUCA1, WDR5B, POLM, SREBF1, DESI2, CDSN, FGR, YES1, CD36, CGN, PLAU, LYN, PLCH1, MUC19, KRTAP5-11, NCAPG2, HLA-DQA2, CXCR4, CHEK2, NLRP7, IL1B, AREG, AGTR2, ITGB1BP1, PPFIBP1, VTI1A, FPR3, SRCIN1, CDH11, BPTF, OSBP2, PGM5, CLEC10A, MYCBP2, RAPGEF5, GRIP2, PROKR1, CNTNAP3B, OR52K1, IGF1, TNXB, HILPDA, MARK4, LPAR3, NAALADL2, LAG3, ADAM10, B9D2, PRR15L, ST6GAL2, NDST1, SIDT2, USP47, SYN2, ADCY1, EPN2, SLITRK1, NMI, CLIP4, ADM, RHPN2, LHFPL3, DROSHA, CFTR, STRC, ADGRL3, KDM4C, LOXL2, SHBG, USP14, CFHR1, ANGPTL7, CCL3, CD163, SCARA3, OSBPL5, VSIG2, HLA-DPB1, IGFLR1, CRTC2, PLEKHA2, NCDN, UBE2A, PAFAH2, TSPAN13, SYTL2, LRRC15, PCDH20, UBA52, CTHRC1, ADCY5, RUNDC3A, FSIP2, BIRC5, CDKN1C, WAC, TMPRSS7, PTPN11, WASF1, DHTKD1, REPIN1, CHL1, PNMA6A, ARVCF, XPO4, ICAM1, NDUFS2, PITPNA, FLNA, LUM, NDUFB11, PACS2, PLOD3, PLPPR4, PPP2R5B, IGFN1, TSPAN14, TPD52, CAPN10, WDR33, DRC11, TXNL1, KAT5, UGT2B7, PSKH1, PTTG1IP, SERTAD1, ZNF841, FARP1, HBE1, DCUN1D2, SPRR2F, CCNB1, SNF8, KLC2, LAT2, CLDN17, HAUS6, SPRYD7, MMP9, CLASRP, TP53I3, EFCAB5, NEU1, PPA1, NEK8, APIP, HTRA2, TAC3, HELZ2, PURG, LSP1, CCL2, MBIP, GJB2, BSND, E2F1, CAMK1, PTBP3, ARHGEF15, AHCYL2, PEAR1, RGMB, GPX8, TFB2M, BAD, C1QTNF3, PSD3, IKZF3, FDPS, TAL2, TUBB4B, IL36R

Column: pone.0113209.s001.xls-NHSBT-Gene_Symbol
Genes (350): CTHRC1, CBL, PLIN3, HIF1A, CLDN17, CLTC, PROKR1, PAFAH2, TXNDC11, CMTM3, CDS2, MATK, UGT2B7, APLP1, UTRN, PTPN11, RBP3, CLEC1A, CA13, HHLA1, RAPGEF5, DOT1L, NAMPT, ORM2, SYTL2, C3orf49, LRIG3, GUCA2A, STX1B, WNT16, NRG2, PKHD1, HTRA1, WDR90, TTC3, ABHD12B, SPAM1, UBAP2L, TFAP2A, KRT33A, ARHGAP45, KPNB1, COLEC10, ADM, CASK, CAPZB, LOXL2, HTR3D, ZP3, PYCR3, MYF6, CALHM1, CADM3, HDAC1, NCK2, H2AX, PRPF40A, UBA52, BEX5, B3GLCT, CD163L1, IL1B, PLOD3, SNED1, NAALADL2, TNFRSF10C, PROK2, LY6G5B, CD36, PCDHGB1, PXYLP1, PRSS55, SERPINH1, LILRB2, SPEG, DEPDC5, NT5C2, TSPAN33, GJB2, CFTR, PEX12, LSP1, MT-ND2, CCL21, TUBAL3, LMNB2, CLSTN2, CD72, CRISPLD1, PRG4, IGLL1, FGR, KLHDC7A, TAAR1, SYN2, KLRK1, LAPTM4B, SHBG, ZRANB3, HCAR2, PRMT6, CREB3L4, BMX, SOSTDC1, RAF1, CDSN, PRR18, PNPLA7, TAL2, NAAA, PSMD3, MASP1, MUC6, GDF1, CCN5, NOX1, ADCY5, ANGPT2, MANSC4, EGFL6, SRCIN1, PABPC5, SPART, NCAPG2, HAPLN3, SLAMF6, KIFAP3, MYO1F, XPO4, LAT2, MMP25, WDR5B, KRTAP5-11, ADAT3, BAGE4, MMP9, PPM1N, CRABP1, HLA-DRB5, C1QTNF3, BTBD16, PCDHGB2, TALDO1, ADAT1, CSMD1, F10, STAU2, B9D2, SETD1B, MS4A6A, NETO1, ADGRV1, LIPF, BID, COLGALT1, PTTG1IP, PLEKHG1, GYG1, PLCB1, BRD1, COMMD8, ENTPD3, NCR2, PRR5, PCDH20, ITGAV, SMR3A, HAUS6, SPP1, RGS5, ADPGK, PKP4, HSD17B12, EGFR, BIRC5, KLHL14, CDH11, EFHD1, MMP1, ITGB1BP1, LEKR1, HIGD1A, COQ2, PAIP2B, USP47, CDC42EP3, TBC1D3B, BCL2A1, SREK1IP1, CDHR5, CCNB1, KLC2, COL15A1, MAPK8, TERT, FABP7, PDGFC, ICAM1, SERPINA12, GATA5, HM13, FAHD2A, TXNL1, AZGP1, TRAF3, AGFG1, SPAG4, NEBL, CAMK1, LTC4S, CGN, HMOX1, GAPDH, DHTKD1, PRR15L, PPFIBP1, HPS1, EPN2, NMI, HDAC11, TMSB10, GRIP2, NAXD, GREM2, PCP2, NOXA1, NEK8, MCTS1, PSD3, UBQLN3, MYPOP, LILRA5, NUFIP1, HYAL1, CXCL14, TCEAL4, CDKN1B, CCL2, MYL3, PPP1CC, CYTL1, ACSS3, ANXA8L1, CNTNAP3B, OPN1SW, DENND3, HSD11B2, EPAS1, CLDN3, PLAU, ADGRL3, ITGB2, CRISPLD2, IFITM10, HTN3, COL16A1, TPD52, VTI1A, CXCL13, OSBP2, CRLF1, IP6K3, SRGAP2C, TPPP, ETV3L, RGP1, NID1, PLAA, MKLN1, OSM, JCHAIN, ZNF709, WDR55, CDH13, IGFN1, MUC19, JADE1, ARHGAP19, HLA-DPB1, PTPN22, LIPA, CXCR4, IGLL5, MIDN, TROAP, GPX8, CRP, PLP1, TRO, PCDHB12, DNAH5, SPATA17, NTF3, ARHGAP17, PCDH11X, CD177, LYN, SCARA3, ADAMTS20, COL5A1, CYTIP, HLA-DRB1, FIGNL2, BCL2L13, ADAM29, GPR151, DDX5, GRM4, PKHD1L1, ITGB1, OSBPL5, KHK, L1CAM, CPXM1, LPAR3, CSRP1, PLPPR4, NLRP1, IL26, LGI1, VWA1, CES5A, PTBP3, LRRC17, GAS2L2, TMEM101, CPA3, FXYD3, NCOR2, TPM3, SHC1, ALOX5AP, LDHB, SH3BGRL2, CALU, SFTPA2, WDFY4, FPR3, EPB41, ENDOU, CAPN2, SLMAP, NME9, OBP2A, MBNL3, SENP8, TP53I3, ZWINT, RFC2, HTR2C
